Source: Rummagene, which extracts columns of genes from supplementary tables. Genes are given as human symbols even where the study used another organism, and not in the table's order.

Genes (1580): VASH1, MAPDA, SUSD1, CEL, DIRAS2, COL15A1, SLC29A2, FGFR1, ANKUB1, CCDC88C, UPK1B, HES6, SLC7A11, LNX1, FKBP10, EFCAB12, ENDOD1, ODAD2, CCL2, HUNK, FAAH, TNFSF12, IFTAP, LZTS1, STK36, PTPRK, PACC1, CCL27, ST3GAL6, WSCD1, FADS2, SPRED2, FBN3, THNSL1, GLIPR2, ADAMTSL2, SLC14A1, SBSPON, PIK3R5, TCF7, INTS7, CRYBG1, ADGRF5, CABYR, NEK2, AGXT, CHST15, CA11, CXCL2, CAMK2A, FHL3, PPP1R13B, PTH, CCL22, SLPI, VSIG8, CLDN3, PRKAA2, TENM2, TRPM1, EVA1B, CPT1C, PTPRE, TTC6, KRT77, TTLL11, ASPG, CHST2, CACNA2D3, PTH2R, DUSP15, AQP5, KRTAP24-1, ANKRD31, C12orf56, TMEM231, FAM162B, HID1, ANGPTL7, ADGRB1, RUNX2, PLAGL2, TNF, ADRA2B, TP53I11, SLC38A3, RGS16, RIMS4, KRT28, MESP2, TMTC1, SULF1, IVL, PHACTR3, SYT6, LRCH4, FOXF1, MREG, KRT39, SLCO3A1, CRTAM, TSPAN15, GSC2, C17orf67, R3HDML, UBE2D1, C2CD2, PRR11, CDH16, SPIN4, PPP1R10, ATP10B, GCAT, LYNX1, IL12RB2, SLITRK6, ATG4B, ATG2A, JPH1, BMP4, CCNO, CAMK2B, DIO3, SATB2, CYP26B1, CPNE5, TRIM47, RGS8, ADORA1, SLC49A4, RNF180, S100A12, RFTN1, FBN1, INSIG1, ERC2, PRSS33, ROR1, GATA2, CASQ1, RLBP1, CRYBG3, CRHBP, MZB1, VGF, ADAM32, MPP4, UBE2H, SHH, CTPS1, EMILIN3, COL28A1, DIPK1C, PPP1R15A, TRPM6, SHISA3, TSNAXIP1, CYRIA, WDR72, GPR83, CRYBG2, RUNDC3B, MANEAL, UHRF1, GPR157, FABP6, TMEM35A, SCRG1, SLC25A48, LOXL2, SYCP2, STRA6, TYROBP, HHIP, DLX4, H3C6, ADAM9, FABP4, BCL2L15, CYP2E1, FBLN1, TOP2A, MATCAP1, NYAP2, NYNRIN, MAOB, CRACR2A, PKIG, NME9, ZDHHC8, MX1, CCT6B, CDC20B, SYNE3, DUSP2, TM4SF4, KRT26, HCN3, NT5DC2, ZNF831, ABCG1, PPP2R2C, ERBB4, ASIC2, GPX3, MFHAS1, NPHS1, WIPI1, EHD3, ASPA, DGKD, PDE3A, PEX5L, GJA8, CLDN17, METTL9, NLRC5, BEST4, RUSC2, ATP13A5, AMBP, EFR3B, SEZ6, CARD11, KCNN4, ACER3, IFNE, TMEM232, IQSEC3, AXIN2, HERC6, PTCH2, GALNT16, TRPV3, SEC14L5, C5AR2, CHP2, ECI2, NXPH4, TMEM132A, KIAA1755, FADS1, MECOM, BANK1, CCL4, NMRAL1, FCHSD1, SAMD5, KCNK6, CAMKK1, KITLG, WNT5A, ASB4, PRSS56, SUCLA2, DCHS1, C2CD5, KCNQ4, PLK2, CYBRD1, LYST, IRGQ, AEBP1, ATP6V1G3, DAGLA, CLRN3, PLCG2, TET1, VEGFD, HCAR1, IQANK1, DPP4, P3H4, LOXL1, SLC25A42, MYORG, ACSM5, GAL, IRF1, CLSTN3, PLAC8L1, CALML5, SAPCD2, NUP62CL, DOK1, GPR15, HCN2, PTGES, GAS2L3, LRCH2, GPR153, ACOT7, ZHX3, ALKAL2, CDH24, SKA1, POU2F2, DNAH17, APC, MMP15, KRT72, WLS, CXCL8, TLE4, B3GNT8, DOCK10, KHDRBS3, BBS12, PLA2G7, DMRT3, RASSF9, EMP2, MT1A, PDE6B, ADAM28, PRKCE, PLEKHA2, KLHL23, DAPL1, PPME1, SEMA3B, CACNA1I, ST8SIA2, PLA2G4B, SERP2, GNB5, LIPT2, SLC9C1, ZFHX4, LRP6, PRM1, LHX6, FOXH1, NPC1, ARID3B, CAMK1D, CCDC186, POPDC1, IL34, NID1, SLITRK4, NTN5, KRT40, UAP1L1, IGFBP2, IGFBP4, COL6A1, CA5A, VIPR1, ZDHHC18, STK32C, SYT7, ERI1, TENT5B, BAMBI, SORBS1, TP53INP2, AGR2, EVA1C, GPR171, KIAA1549, MAGI3, SLC4A1, ADIRF, KCNH2, DIRAS1, MELK, IYD, C11orf97, CA2, TRAPPC3L, CPLX3, CNGA2, AKAP12, SMPD3, MLLT3, COL16A1, SNCG, APCDD1, GPRIN2, ADAM8, EML6, BEAN1, LPCAT3, KRT74, CCK, PMP2, SLC26A5, GP5, ASB11, SCMH1, MDFIC2, VWF, JAKMIP3, SLC5A9, C1orf87, CES1, CDA, COL10A1, SLC40A1, GJA1, CAPN8, TAS2R41, BAALC, TPX2, CPLX1, EMX1, C1orf105, NES, TMPRSS11A, CD4, PDE7B, PLP1, MSI1, HEXB, COL14A1, GMFG, LYPLA2, CHD1L, CCL11, CFAP46, PADI4, RFLNB, SEL1L2, SEMA4F, RANBP10, HCN1, PIEZO2, NLGN3, TNFSF18, GUCY2D, ARHGDIB, CLIC5, AMMECR1, NNMT, SLC28A3, SYNGAP1, ALOX15, RHOQ, STC2, MYCL, KRT36, ASTL, LRSAM1, CDH5, DRC10, AJAP1, RNF17, TPK1, DLGAP5, RASGRP3, WNT10A, DLX3, RHOC, PRSS53, CHIC2, OTOA, MSX1, LOXHD1, PTS, ANPEP, GSX2, KRTAP27-1, PROCR, ADAM23, SLC16A6, DMXL1, DGKI, CARS1, MAF, SLC24A4, XDH, ICAM2, LAMC3, ZFYVE19, SLC66A2, ABLIM3, EIF4G1, SLC2A5, MYRIP, H1-0, CIB4, NMI, EPHA2, DYNLT4, AFAP1L1, POU2AF3, FRMD3, OAF, GINS3, PALM3, PROSER2, MGP, GAS2L2, TNFRSF13C, RORA, HEPHL1, GRM4, TARS3, FMNL3, CPEB1, NKD1, VPS37D, ILDR2, GGT5, TCP11L2, TTK, AP2A1, UCHL1, ENPP3, CXCR6, OPRM1, UAP1, DUSP4, RASSF5, RIOX2, THBS4, MKNK2, ST8SIA1, MSX2, TBKBP1, HNF1B, CAPS2, SERPINF1, NMU, CAV2, DNAJC18, MTCL1, WFDC2, PEAR1, DDAH2, KLF12, PSD2, PRKAR1B, LMO2, SEMA5A, SFXN5, FHAD1, CHST8, CASKIN1, DDC, CTIF, SCN4A, IL18, ARHGAP25, ZFPM1, NIPAL3, ZNF423, LRTM1, CALY, ACAA2, H2BC5, MCM10, ZSWIM5, HLA-DRA, ST3GAL1, KNCN, SCP2D1, ALOX5, RASL10B, TRIM59, TMEM63C, LPGAT1, LCP2, CSDC2, RDH12, PITHD1, CCR9, MFAP4, PRR16, PRR5L, LRRC74A, RGS9, FBXO24, FADS6, LRRC73, PAK5, AWAT2, STPG1, PDE4B, BCL9, PNP, DESI1, SLC7A8, AAK1, WHRN, LPIN3, SYT17, TMEM47, NUTM1, ALCAM, EN1, ADGRL4, GPSM1, ACKR4, PTBP2, TNFRSF19, MARCHF3, HAS1, SLC3A2, KRTAP17-1, GALNT6, GALNT1, SGO1, GPR156, ST3GAL5, HARBI1, RNASE10, CTNS, WNT6, UPK2, RELL2, GAL3ST1, PYCR1, SORCS2, CNRIP1, RNF222, SLC9A5, TIGD3, SNAP25, NIM1K, DLX2, VRK1, CALML4, HKDC1, PLA2G2E, C5orf46, SEPTIN12, SPSB4, SERPINB13, GFRA2, LRFN2, TMEM51, TMEM178A, IGSF9, NR2F2, LXN, SHISAL2B, CERKL, SNX29, ATAT1, ARHGAP29, SBK1, LRRC32, LRIT1, TGIF1, SPAG16, KCND1, NOX4, FOXRED2, CCR4, NPTX1, ASPHD2, PPARD, VWA2, PTPRG, MYO7A, GFPT2, GLT6D1, KCNJ13, PRR9, NXPH2, PAPSS2, RYR3, TESMIN, RASIP1, USH1G, STEAP4, PTGIS, PLD5, PMAIP1, DENND2D, VXN, FOSL2, AP3M2, NOS3, STC1, PTCHD1, TESC, KRTAP11-1, KRT78, GCNT1, MRC2, SLC4A8, UCK2, TICRR, CYP2F1, CHST4, ASPM, PRR29, TNNI2, CRNN, ENDOU, NUPR1, MS4A10, SV2C, VSTM1, CTTNBP2, PLB1, GNAT1, PRRT1, ACKR2, JAM3, RASSF4, GPR35, MCIDAS, CHST1, S100A8, FRMD4A, TNRC6B, NCAN, HJURP, ARL4C, EPB41L3, SERPINB7, HAL, ZCWPW2, GDF15, EDAR, CDH4, CLDN14, C1QA, RAVER2, RNF39, KIT, HEATR6, CPLX2, SH2D3C, TRIOBP, ME1, TTLL4, LGR6, SPOCK1, CLDN10, KNG1, PTPRD, LRRC17, PLEKHG4, NECTIN3, CAVIN4, HNF4A, PLEKHF1, DYNLT5, LRRC15, HEYL, TMIGD1, DRC11, MRAS, TGM7, C6orf163, RHCG, S100A3, IFI44L, MMP20, SLFN11, LGI1, ADGRG7, NEIL3, AMIGO1, CDK15, RBP1, KCNK2, BPIFB6, ASB15, ALAS1, MAST4, CELSR1, SLCO2A1, LRTM2, PHLDA1, COL1A1, FGL2, CKB, SCGN, MOCS1, WNT8B, C2orf72, LEF1, MANBA, LCP1, TST, LRRC75A, ZDHHC19, PGM2L1, OLFML2A, TLL2, NFATC4, SPTBN5, MXD1, WNT10B, APLP1, GLP1R, OTX1, ABHD2, SLC7A2, NRCAM, OLFM1, TM4SF18, DCLRE1B, ASB9, EPG5, NUP210, IL15, KIFC1, CHAC1, STEAP1, SEMA3F, CRAT, ZNF576, ADAMTS10, IFNGR2, LRRN1, ABLIM1, PHYHIPL, ITGA4, DRC1, TYRP1, PDCL2, C5orf47, PCOLCE, PGAP4, MLANA, DNAI1, DPYSL3, ARHGAP39, KLF9, FAR1, KCNK3, SLC35F2, MGAT4C, PLEKHD1, ACADVL, C1orf115, CCNA1, MFSD12, PTCHD3, KCTD21, SLC5A7, ATP6V0A4, CRISP3, FZD10, HPSE, KRT31, ITGB3, ZNF366, C1QTNF2, CDCA2, PPEF2, DTHD1, TYR, RC3H1, NABP1, CD48, FAM184B, ANK1, ANKEF1, HSF4, ST6GALNAC3, PRDX6, TGM6, ABCA3, BCO2, EMB, GRAMD4, MARK4, SPRY4, LHFPL3, FNDC5, C1QL2, H1-2, ZMAT1, ZFR2, VWA8, TKTL1, HAPSTR1, IL19, PMEPA1, RGS5, CYP2D6, FAM3B, ZRANB1, LDHB, NRP2, KRT84, KBTBD11, LMNB2, SERPINC1, IL1R2, SRGN, PCYT1B, SLC6A17, DAPP1, FMN1, AGTR1, ALOX15B, ADAMTS18, C5AR1, LTF, KLB, ANKRD40CL, TRIM63, FRS2, SLC13A5, CEP126, CHST7, SLC30A1, KIF21B, EAF2, RHCE, ZNF891, NFASC, PPP1R36, MERTK, ADCY2, KRT71, SLC9A2, MATN4, VWCE, MYPN, LRRC4, MAP1A, SLC27A1, CRTAC1, TSPAN33, LGI3, PNPLA1, KCTD11, BMERB1, LENG8, PRKCB, SEMA4A, CCNF, KRT75, GATA4, ADAMTS13, MAP3K6, LRRC3B, ABCD1, DCBLD2, KIF14, GPT2, PPP2R1B, BFAR, PADI1, TRAK2, JMY, INSC, RCN2, RTTN, FHL2, RCOR2, CPM, BFSP1, CCDC92, GPR68, STPG2, PDE4DIP, MMP9, SLC1A5, CALHM4, KCNS1, GPR18, NAV3, TXNRD1, KCNJ11, TMC2, CNPY4, POR, ZNF385B, FAP, TTC7B, SLC38A11, ANO3, NR1H4, PAPPA, CFAP45, SLC6A14, IL10, NAV2, SNCAIP, SIK2, CXXC5, NCDN, SH3BP4, FCHO1, UNC5B, NCAM1, NXPH3, IL7, CTSZ, SEMA6D, RNASE4, AKAP7, ACP3, COLEC12, ACTN2, COL27A1, RNF25, KBTBD8, BUB1, MOB3B, NPTX2, TC2N, DNAJC12, A2M, KCNIP3, SIDT2, FAM234B, HSPG2, XCR1, CORT, SLC23A1, DPYSL2, KRT27, SLC9B2, CHRM2, CD53, CDHR5, MOGAT2, ALDH1A3, GZMK, PDE2A, EDNRA, VSIG10L, EDNRB, PALM2AKAP2, GPSM2, IDO1, MAMLD1, EXOC3L2, SH2D5, ADAMTS17, BCL2L1, PAH, GPRC5A, MAN2B2, KRT85, DNASE1L3, SPA17, TCF24, LRP3, PIP5K1B, ITGB6, APOA4, SMPDL3A, CDC42EP1, COL6A3, SLC10A2, RNF128, DSG4, ALDOB, BICD1, ST8SIA5, TMPPE, ASTN1, RTN4IP1, SYT12, SACK1D, IGSF11, PXK, C16orf89, BMP1, CCL5, PTPN5, KRT25, ATCAY, RFLNA, NEFL, MIPEP, LMOD2, ADCY1, NSMAF, TOX3, HESX1, SLCO5A1, CRH, KCNJ10, OVOL1, MDFI, MPST, CDC42EP2, MT4, LYG2, FOXE1, HERC4, PIK3R6, RASL11B, PTPRC, GRIA1, DNTT, TSPAN11, CD8B, GRIK4, TEKT5, FABP3, HK2, CORO2B, ROBO1, SLC6A7, NCEH1, MATN1, HOXD8, TGFB1I1, ACAP1, INSYN1, DUSP14, BIN2, EGR1, CORO2A, IKZF2, SLC16A5, ADGRG5, CER1, EGFL7, SIX2, CDCA7, ST8SIA4, ARHGAP33, SOCS1, PPFIA4, FAM13C, BCL2L14, IFT57, WNT3, ARID3A, CHRNA4, FYN, NT5E, PLEKHG2, SERTM2, EFHD1, PHF21B, LMTK3, GJB1, WDR26, MARCO, KIF26A, DLG2, RPRML, TOX, LMX1A, KLK15, AIPL1, GSG1, SPAM1, DBH, GOLGA7B, KRTAP16-1, APOD, ASTN2, S1PR3, EBF3, SRMS, AMPD3, ADA, SLC26A3, MCUB, DNAJC6, AHSG, PLA2G10, KIRREL3, HBEGF, SPHKAP, KCNE4, SLC6A12, LAP3, IGF2BP2, ANKS1B, AARD, CITED1, CTSH, PADI2, SCRN1, CA10, HSPA12A, CCR1, TMEM181, CENPF, GJB7, CYFIP2, EGR3, SOX6, FNDC4, MBNL3, CENPA, STEAP3, SLC35F3, GPR155, CTHRC1, CEP15, SLC17A1, LGALS4, DVL2, NEU2, ELAVL3, CPT1A, GFRA1, LIPH, CA4, SORBS2, LRRC49, GFM2, BPI, RIMS2, KCNS3, ARHGAP9, DEPDC1, ELF5, ENTPD3, ZC3HAV1L, CD84, FOXP2, SLC7A9, FOXO6, KCNA7, ACTA2, SMCP, HSD11B1, NETO1, PTCH1, AMBN, PDZRN4, DNAJC7, BCAT1, FOXN1, MKNK1, LHFPL1, CCL1, PLA2G2F, PRDM1, VWDE, SKA3, NDRG4, CRISPLD2, NOTUM, CDKN2C, GALR3, DOK2, ATP1B2, IRF4, AZIN2, C4orf17, TRPV5, E2F7, OMD, MYCBPAP, EGR4, TINAG, CERK, UPP1, F5, PRR15, ARMH4, SLC24A5, CA14, SLC29A4, RBP2, DUSP8, OLFML2B, DIRAS3, BHMT, SLC2A9, GARNL3, TMEM266, SLC13A2, MSC, ZNF185, SEPTIN3, PEBP4, CNNM1, THSD4, ABI3BP, APTX, KCNG2, PCSK5, BAZ1A, KLK1, SLC22A14, CBX4, KRT15, HPGDS, SLC25A37, GPC1, FABP7, ARAP3, RAMP1, NRG1, GPNMB, SPC24, LRRN3, ACACA, DDX59, MORN4, KIF22, DLGAP3, SLC4A9, ENGASE, RCSD1, NECAB3, FETUB, TSC22D3, FLRT1, ELOVL3, PRSS36, FBXW8, MRC1, BEND6, NAV1, TF, AKR1C2, KASH5, SGK2, SLC7A13, CSNK2A2IP, GPRC5D, COL19A1, MDK, TCHHL1, ACTC1, NAGS, SHISA7, GASK1A, NRAP, RAB11FIP5, HS3ST1, KLHL24, AGAP1, RMI2, PLK3, NHSL2, ISM1, CDH3, AGPAT2, SYBU, DOCK5, PCYOX1L, RAI2, ZNF239, RAP1GAP, GAN, APOE, GTPBP2, KLHL35, KANK4, DLG4, TSPO, CCDC8, CXXC4, SLIT1, ITPRIPL2, VSTM5, NREP, MYL10, LY96, PTK7, IFNAR1, PPP1R27, USP13, KCNK9, CHD3, FBLN2, SCNN1G, GULP1, C8B, PRKG2, CACNA1F, ADAT1, CCDC68, NTM, S100Z, CYBB, HSPA14, EHD4, GABRP, DPF3, VASN, ATF7IP2, MYCN, RBFOX1, SEZ6L, STOX1, IGSF6, GALP, DUSP5, GDPD5, TSPAN5, DPYSL4, IGFALS, FKBP7, PHYH, SLC16A13, LNP1, COL11A2, CDYL2, MOB3C, ATP13A2, CDK18, GPR161, ARHGEF6, SELENBP1, ABCA6, NDST3, RAB6B, CAMK1G, TNNC2, DEUP1, SCTR, ACOXL, CREG2, GCKR, NGEF, HRH3, ASB16, SLC6A19, NEXN, B2M, JAK3, TSC22D2, PABPC1, NCALD, DEPP1, CXCL10, FYCO1, MST1, TSPAN18, NRG2, FHOD3, TRPV2, FAM43A, C3, POU2AF1, APOBEC1, GUCA1B, KRT35, SPHK2, EFHC2, LDHD, CFTR, FAM180A, BPIFB2, TNIP3, MYO5C, TRIM36, ACTBL2, ATG9B, DDX25, SKOR1, NRTN, ENPP6, ALDH1A1, WNT11, DAPK1, FAM222A, MAP6, LY75, ARMH2, LGALS2, RAB15, QPCT, SHISAL1, DAO, ARR3, CD69, SYNE4, NRIP3, SP6, GRIA2, DHX58, TREH, DTNA, ITPRID1, KDR, LMAN1L, CUX2, CADPS2, VWA5A, LSMEM1, VAV3, CACNA1S, PLSCR1, DNAH10, SCUBE1, H2BC21, CST9L, PARP14, BATF2, SDS, NALCN, EPHB2, ZMYND12, PPP3CA, SLX4, EFNB3, LMBR1L, CCDC85C, SLC20A2, H2AC6, ZNF428, CDON, PSORS1C2, CYP24A1, RMND5A, TNFSF4, SMAD7, ASS1, FAM20A, OLAH, CLN8, ADAM12, PIMREG, UCP3, RASSF2, IRAG1, CD93, KIF2C, HEY2, KRT82, RORB, BLVRB, RGL1, TIPE1, PDE4A, CTH, MT3, TMEM92, DCT, GDAP1, GNB4, LRRN2, SH3BP5L, DLX6, RBFOX3, TULP2, WDTC1, FABP5, CHST11, LIPE, MARK1, KRT32, PLCD1, PSTPIP1, TLR4, OSBPL1A, GEN1, OTUB2, GPX2, PCDH7, FGFBP3, CRACR2B, PYROXD2, ATOH8, SPTB, CYSLTR2, TECTB, FABP9, CD177, CCDC160, FGF22, ALB, PLCB4, ALOX5AP, OTOP2, PADI3, LMOD1, CCM2L, LRAT, NPY1R, SRPX, ANKRD33B, LRRC4C, CD2, GALNT3, MAFF, P4HA3, TAS1R1, PHLDB2, NSG2, MAPKBP1, TMEM140, DTL
Column: Table2.XLSX-Sheet1-Unnamed_9
Caption: Click here for additional data file

Genes (257): TREH, LPIN1, SUSD5, USH1C, RAI2, NPHS1, ALDH8A1, MAL, GJA5, NPTX2, PROX2, GAST, TRMT9B, CIB4, THBS2, TTC6, PELI2, PCLO, RAB39B, EYA2, S100A8, TMPRSS11F, LPAR1, SH3GL2, ADAM22, HENMT1, OMD, SPATS1, CDH22, NTSR2, CCL26, IGF2BP3, LIMS2, SGSM1, RPGRIP1, BPIFB4, NRAP, AWAT2, KCNC4, GPR12, PALM3, SOAT1, EMILIN2, GRIK3, SLC17A4, SPIN4, CCL22, ADGRL4, NEFL, CRHR2, FGF21, AHSG, C2CD4D, NAV3, MS4A10, XIRP1, TLL2, TREM2, VWCE, IL10, DNER, CCR1, PSMB11, CRISP3, SBSPON, UPK2, IL15, COL8A2, ADA, PDE4B, CCDC175, ZAR1, CDH5, NPY1R, GAL, B3GALT2, GRIN2A, KDR, HFM1, STRA6, FAM181B, CFAP74, TNC, LOXHD1, SGCA, NEXMIF, KCNK2, CYYR1, PLAUR, FBLN2, STC2, KRT4, MYO3B, AJAP1, RTN1, SERTM2, HOXA5, SERPINA5, ADGRG3, PLVAP, JAKMIP3, LHX9, GMFG, OLFML3, LRRN3, ANKEF1, SFRP2, SYT6, PAX1, UNC13C, SDS, ANKRD66, CXCL8, HS3ST5, EDIL3, CA4, H2AC1, ADGRF5, ASB16, CYP2S1, CHRD, THPO, RNF150, RERGL, HS6ST2, TINAG, PADI4, SNX10, RUFY4, ISLR, DIO3, TMEFF2, NFASC, STEAP4, MLIP, GAD2, CRTAM, LIPE, LYN, DDX60, ADAMTS19, TMEM212, RGCC, SDSL, PCDH12, MYOCD, EMCN, LRRC9, NPY5R, C6orf163, NMU, NTF3, SLC10A4, FOXF1, ADAM23, PLCZ1, SEMA6D, HS3ST3B1, AASS, MMP7, EGR4, PNCK, RGS14, FLVCR2, SLC22A16, ELN, COLEC12, NTS, SERTM1, GRIA3, FETUB, ATF3, CFAP100, ZNF467, PPM1J, ABCB11, DCBLD2, ADAMTS20, FIBCD1, RBPJL, LCK, SEPTIN12, IGSF9B, TREML2, CHST4, HABP2, TEK, NPFFR2, CELF4, S100A12, MAN1C1, PTCHD4, DCC, KCNN2, TMEM26, MYOZ1, OPALIN, RSAD2, LNP1, NPC1L1, USP18, CCDC69, FOXQ1, GSG1, PPEF2, TMEM61, TAFA1, FLT4, CLEC14A, LIF, BMP15, EFCAB8, STK32A, DUOX2, GALNT10, BTBD16, ADGRD1, ADAM32, GABRB1, SLC5A1, PENK, APLN, PTPRU, SLC10A2, FLT1, RIMS3, GPR50, NXNL2, GPRC5A, SFTPA1, PDGFRA, OPCML, KANK4, PTCHD1, SULT1A3, PDCL2, RDH10, SHROOM4, CCR5, DPRX, FOXE1, CEP15, LRRC8C, EPOP, DCST1, XKR4, SLC24A2, SORCS3, ATCAY, ANGPT2, SLC2A5, SCGN, NTRK2, TMPRSS11B, NDST3, KCNT1, ATP6V1C2
Column: Table7.XLSX-Sheet1-Unnamed_9
Caption: Click here for additional data file

Genes (79): P2RX1, ALOX5, ITGB2, ALOX15, ITGAL, PTGS1, MOSPD2, PLA2G4A, AOX1, RHOA, IDH1, NCF2, CYP26B1, LTC4S, LAMP2, SULT2B1, ALDOC, MMP9, ITGAV, ALDH3B2, ICAM3, ADAM8, LTF, CYP17A1, VCAM1, JAM3, TNFAIP6, SNAP23, PGM1, ENPP1, NCF4, RAC2, LTA4H, PLAU, ITGAM, GLA, BST1, SNAP25, PLAUR, CYP2E1, PISD, DBNL, ALDH1A1, TRPM2, CBR3, ALOX15B, HVCN1, CYP2U1, ADH4, LCAT, TRPV2, FCER1G, HSD11B1, MAPK14, EPHX1, GAA, MMP25, CTSS, ICAM2, ADH5, CYP26A1, SLC27A2, CYP1A1, CD53, CYP7A1, ALDH1A2, OLR1, PLD1, NCF1, CYP1A2, ALDH2, CYP26C1, ATP8B4, TRPM7, EPHX2, ALDH3A1, PTPN6, MMP8, ALDH3A2
Column: Table4.XLSX-Sheet1-Unnamed_2
Caption: Click here for additional data file

Genes (250): ATF5, ZNF200, C12orf56, ZNF630, RRP12, EYA2, TTC23, CMTR1, SLC22A2, KLHL14, OCEL1, TSPEAR, MIMS2, ZDHHC8, CCDC39, ZC3H6, ZFP28, DPPA2, AGPAT5, SLC1A7, DLX6, ASB3, SACK1F, RBM14, MICU3, PTAR1, PSMG4, HOXC6, SPATA2, NIT1, RIBC1, TNNC1, DCBLD1, CCNL1, PGM3, TRIM28, PGD, CA7, ZNF692, SF3B2, MALT1, ACOT9, YAE1, SGSM2, FZD3, C2CD4D, ZNF672, MRPS27, ODAD4, ZNF641, CHRNB1, GSDMD, LPIN2, CCNQ, CDC42, RNF157, C5, C4BPA, BIN1, HDAC6, IL1A, TMEM255A, WDR55, MSTN, PDGFD, C4orf33, FBXO25, SPI1, INPP5A, NFYC, SNX13, C3, VARS1, COL4A6, SUPT5H, DYM, KCNT2, CCDC68, DPY19L1, TIGD4, C6orf136, SUSD1, PORCN, NTRK2, RINT1, TMEM145, ADAMTS19, MOCOS, SPRY4, TNC, RB1, SLC22A16, METTL27, P2RY1, KIRREL3, TRMT61B, HPGDS, ATOH8, GTPBP1, MTFR2, MRPL35, ZFP42, OSMR, ALDH1A3, CPO, CA5B, AP1M2, IRAK2, KRT32, ZNF70, TIRAP, CRYZ, NIPAL2, SERTAD3, EPB41L5, PADI6, WARS1, ZNF584, RASSF9, MAN1A1, OR2B6, ZC3H18, ARAF, GRIK3, PASK, ARGLU1, CHRM5, TBC1D8, GOLGA1, APLP1, CHAT, ERF, CDH8, RAB11FIP4, SERINC4, COL17A1, GSTA4, UMOD, DDAH1, EMID1, GAL3ST4, ZFP69B, DHX32, TULP3, COPG1, NHLRC2, MYT1, RPS9, POP1, TRMT1, LOXL4, DEPP1, KMT2E, FBXL7, RTN1, MAP2K6, BMP4, FOXP2, SIVA1, CPT2, PAMR1, CELSR3, HDAC9, MRPL16, C20orf96, ATP5MC1, IMP4, PDK4, RDH5, PGM1, AHCY, GCG, ZBTB34, ZNF140, AJAP1, GSK3B, RPS6KA2, CCN4, UROD, C11orf58, NLE1, EXOC7, CHST13, CELF4, ADAMTS20, RERG, CRYGS, BARHL2, WNT3A, BMP2K, SKOR2, PECAM1, TIPE3, INTS3, BRSK2, YBX2, MAEL, INTS11, NRDC, RSBN1, BEST3, OSBPL8, S1PR5, S1PR1, STX2, RFC2, STRN, STRIP2, VDAC1, VPS36, USF3, NDUFV1, SIX4, HSD17B6, GPR82, MTFP1, TMEM151B, RAB31, TTBK2, KCNQ4, STK32C, BRD1, PHF12, IFRD2, BYSL, PRKCSH, LYL1, TCAP, GSAP, FOXF1, NT5C1A, SDR42E2, SETD5, CELA2A, BFSP2, MRPS16, LAMC2, RASGRP2, ERAP2, THTPA, PHIP, CDS2, GDF9, FNDC1, DPP4, LIMCH1, TFEB, GLMN, FMNL3, ELK4
Column: Table12.XLSX-Module_Magenta-Unnamed_1
Caption: Click here for additional data file

Genes (1625): UBAP2L, PRDM14, GPLD1, SH2B2, ZNF18, NDP, QNG1, ZNF250, SCUBE1, TPRKB, GRM2, TRIM22, RPN2, KCTD17, MTMR10, SLC12A9, CD180, DPYS, PAIP1, ZKSCAN1, KLHL10, FZD1, CRP, SLITRK6, TMEM248, CHFR, CCND2, CD8A, DOCK1, FAM227B, RBM6, IKZF1, KLRG1, MTMR2, SGSM3, WASL, TAS1R1, TNKS2, MAD2L2, LMAN2L, CFTR, GRB2, CLTB, TEKT3, CD177, TAF1A, CENPP, ARNT, TGFBR2, FCRLA, OLFM2, UBASH3A, APLF, SLC25A45, KRI1, IGFBP4, NUP54, REPS2, CDH22, EPHX1, POPDC2, INO80E, SMIM18, RRAGB, EMC1, CBLN3, HPS5, OLR1, DENND4B, TSLIG3A, AASDHPPT, EFHC1, CAMSAP3, CCNG2, DPYSL5, ANXA13, LSM11, RBM5, PRDM11, DCLK2, DNAJC19, DGKH, RALA, DZIP3, ARMC1, RCOR1, ERCC6L2, EHMT1, SLC25A2, POP7, PCF11, PFKFB1, NR2C2, ZBTB35, SLC30A1, SLC18A1, MTMR3, PIERCE1, FBF1, ACER2, KDM4C, ZNF341, RARRES2, DOP1A, SLC47A2, KAZN, SSBP1, CCAR2, KLHL9, NSMF, MAST4, ADAM19, AGFG1, CIB2, C16orf46, GPC4, RAB11B, HYAL2, THSD7B, CINP, XCR1, CELSR2, ENPP2, GNG8, FKBP5, EMC4, TRPM2, DNAH9, CBARP, RAPGEF1, FBXO30, IL1RAP, KCNN3, COL22A1, NRIP3, HCRTR1, TSR1, SCN10A, INPP5B, LAMC3, FUBP3, SLC25A4, GBX1, CAMLG, ECPAS, S1PR2, PNLIP, SCAF8, SIAE, ANKRD13C, CASP7, C2CD3, ASB9, HMBOX1, EXOC8, KLHL33, SLC39A13, CYTH4, SYNRG, SMOC2, ZUP1, PRUNE1, CST3, ARSG, UNC5D, LRRC45, ANKZF1, CEP97, ARL6IP1, BCAT2, SLC6A19, PLXNB1, DCAF15, CMTR2, SLC10A7, GRM3, ALDH1B1, PRSS22, TIGD7, TNRC6B, C8B, BTBD6, TRIM67, GSC2, DDX27, SIX5, SLC4A1AP, TBC1D13, L3HYPDH, FTSJ3, CAND1, CPZ, PYGO1, TGM5, FBXO42, KRAS, VPS4B, WASF2, SCAMP1, RING1, NETO2, NT5DC3, MMRN2, HMGN4, IL1R2, ZFAND4, CCNG1, CDK4, UBE2V1, CEP131, ATAD2B, FAM32A, CLCN6, CFLAR, SEPTIN8, ENDOV, XBP1, LMTK2, CPEB2, NOX1, ATXN1L, HMBS, GIT2, BTBD8, UPRT, POU6F1, CUL5, MED19, PPP2R2C, ZP2, GP2, CDKAL1, KASH5, STPG3, WASHC4, ALDH7A1, MLXIP, C1orf105, TMEM109, PGCKA1, LAMB2, CNBP, KDM6A, DYNC1H1, LRTM1, MAP1B, DEMA1, NICN1, SEC24A, CUL9, JSRP1, C11orf71, SIAH1, RDH16, CLDN6, TOMM7, METTL21A, ZC3H8, PCDH18, SCARB2, POLR1H, TEX261, PDLIM5, SLC35E2B, ST8SIA5, CNGA4, WNT9B, RBM28, SPRY3, AXL, SEC23A, CASTOR2, SENP1, LMBRD2, ERCC4, PPP1CB, GNA12, ST3GAL5, MCF2L, LCTL, ZMYM5, TMEM184C, CC2D2A, RNF111, GORASP2, MAP4K4, SGCD, PSME3IP1, NFKB2, DENND5A, RSL24D1, PRRX1, CATSPERT, PGAP3, PBX2, HOXB2, CTHRC1, ADAMTS4, POGK, MYG1, P2RX4, SDAD1, RCOR3, MARCHF7, CCDC80, NGFR, CBLC, ANKS4B, OIP5, CCDC184, RAP1A, CLCN3, CTDNEP1, ACBD5, GCC1, CLCN1, CHPT1, ASTE1, B3GNT4, SH3GLB1, SPMAP1, THOC5, WTIP, BAG5, SLC38A12, TCEANC2, ENAH, TFCP2L1, MAPK3, TMEM9, SYP, ATP6V1G3, NR4A1, MTMR6, ATG3, LONRF2, GYG2, DCP1B, KRT78, TMEM87A, ZNF467, AGBL4, TACO1, PI16, OCRL, PLSCR5, SNX12, ASB4, DDRGK1, USP35, SNAP47, PSMB2, CCN2, TAOK3, CFAP251, LAPTM4A, FSCN2, RPH3AL, UNC79, R3HDM1, SMARCC2, CRACR2A, IRF1, RAB2B, IFT122, SENP5, HOXB6, ANGPT4, TIMM44, SPATS2L, STYXL1, CCSER2, ACSS2, ATP6V1A, LDLRAD3, COG7, WDR33, NHLRC1, CCBE1, CDH1, ZCCHC24, ARHGDIB, TSGA10, AMZ2, WARS2, BUD31, EGR2, VAV1, WNK2, TBCK, AIDA, YEATS4, ARL5A, SLC6A7, FHIP1B, METTL4, SEPSECS, UCHL5, ULK2, GRPR, ECE1, BDKRB1, TMEM216, ALDH5A1, DUSP11, ARPC4, ZNF75A, AFG1L, MYBPHL, STRAP, CLBA1, STRA8, SLC38A8, UNK, DCAF8, NCOA4, MOCS3, BRD7, DPPA5, UBE2O, NMRK1, GAN, CACNA1H, WSCD2, PSMA3, DHX8, ABCC3, ITPR1, PRRT1, PRKRA, ENPP1, TTLL9, RALGAPB, DKK3, NEMP2, CXXC1, CALM3, POLR3B, SLC15A2, CPOX, ZNF396, TLN2, EPM2AIP1, EXOSC1, ERMN, LMBR1, CYP8B1, FAM20B, SDCBP2, HK3, ISCA2, SLC6A6, PSMD10, MAPK8IP3, MFSD12, MCUR1, ARHGAP33, VANGL2, ACHE, ROPN1L, PTPRT, TICAM1, ZSCAN9, ARHGAP24, SFXN4, INPP5D, PCDHAC2, ADORA2A, FLNA, PIK3R6, MATN1, HACD3, CMTM7, PTCD2, AP4S1, IGF1R, USP40, KLRG2, HIP1, AK6, TADA2A, NIPA2, APPL1, ECHS1, CLK1, SLC22A15, CRYBG3, LYPD4, TNFRSF17, NDUFA5, CAPN1, KCTD21, CMAS, EFEMP2, LYRM1, PDXDC1, STRN3, CLK2, PARP11, APOM, SEMA6C, H3-3A, PAWR, STX12, PPP6C, TBX21, LEO1, UBE2G2, NOL7, KIF1B, TUFT1, ORMDL1, ALDH4A1, CCDC92B, PRR14, MARF1, MYO1F, WAPL, MOB4, TIGAR, ALG3, GFPT1, STOX2, UBTF, RB1CC1, MBOAT4, PRRC2B, SPAG1, KY, ATG16L1, PAK6, YIPF4, SETD3, INPP5F, BHLHE40, UTP11, CCDC112, TNK1, DAP, ARHGAP35, DNAL4, MAT2B, SLC2A10, AGXT, ACP3, ATPAF1, EXD1, FN3K, UFM1, NTRK3, ANKS1B, OLFM1, SNIP1, NAA15, EXTL2, FRAT2, MAPK12, ZNF830, ONECUT2, DDX3X, CLINT1, NR2C2AP, TSSK3, ZSWIM9, QSOX1, CROCC, PPP1R3C, TNFRSF1A, DCUN1D2, TMEM107, PTK6, ORC5, SPOCK1, TMEM123, DSG4, TOR4A, HYAL4, FAM53C, MAIP1, FBXO38, POC1B, WDR27, TRIM23, FLACC1, ZNF362, AQP3, MGLL, FAM170A, NDUFV2, SRF, ELOC, RASSF3, SERPING1, HLTF, PPP1R15A, BTBD9, TRMT10A, LIPI, KATNAL2, CCDC186, ACACA, SLC39A1, SMU1, ID4, GTPBP2, ANKRD11, GIN1, MUC15, PTPN12, MINDY3, ACCS, NFKBIL1, WDFY3, IL17RD, SLC35B1, GXYLT1, RPRD2, TMEM200A, CARD14, LHX4, PLXND1, BLNK, TLCD1, A4GALT, C4orf46, EBI3, UPK1B, DMTF1, TMEM147, KPNA7, PTPRN, TMCO1, SREK1IP1, MFSD6, IFT57, SPDYC, S100Z, PACSIN2, ZBBX, TGFBRAP1, DNMT3A, GARIN5A, SPACA6, EFNB3, SYBU, TXLNA, CES3, HHLA1, ROM1, KLHL18, PPFIA1, MRPL9, EBPL, ZNF521, BRF1, TMEM183A, WWTR1, MIF4GD, FAM171B, RBBP6, LRP5, SLC25A29, DPY30, NEK11, LMOD2, MXD3, F2RL1, RIN3, MIB1, NOX5, VPS25, CSKMT, AMELY, SPRYD3, SNRPN, TM4SF1, LANCL3, OPA1, UBLCP1, ZNF473, SRFBP1, TREML1, C3orf38, KCP, RNF4, ARL9, ART4, HUWE1, COX4I2, TTC1, ZNF397, MAPK9, FMO5, UBE4B, RCAN3, ZNF613, NAV1, YBX3, COCH, RNF112, HOXC11, METTL3, UQCC6, RTN4RL1, MKX, UBA3, DIO1, PHF2, ZNF821, IKBKB, DTD1, PDZD11, NPFF, MED11, MRC1, PER1, BZW1, SYTL3, RABIF, PEX7, PHKB, DDX4, PDRG1, SH2D5, DNAJC13, UBOX5, UBR5, TREX1, POU6F2, DMRTA2, S100A5, YWHAH, KBTBD3, KLF5, XRCC1, ATP10D, TAF6L, TAS1R2, DCHS1, STRC, SARAF, ATG16L2, MRPL36, SHOC2, COL28A1, TTC39B, ESYT2, PSME4, INO80, PABPC1, RASGEF1B, CCHCR1, HIBADH, SRCIN1, WRAP73, CTTN, INPP4B, SYS1, LATS2, NDUFB9, RASL11A, USP19, CLK3, CCDC73, CAGE1, TCIM, COX7A2, ORAI1, RGL3, USP10, GNPTG, REV1, MAP2K4, WHAMM, TNRC18, MPPE1, PLAC1, MRPL37, ZNF24, CIC, DARS1, IRAK1BP1, RHEB, FST, RBP1, PMCH, CORIN, ESF1, HAUS1, ZNF48, ATG5, TMEM258, ACAD10, SRP9, DST, SLC9C2, RFX6, LMX1B, GUCA1A, UNC50, VPS37D, TM4SF4, CHST10, ZBED1, ISOC2, POMGNT2, KIF2C, PRAM1, INTS10, NIPAL4, ATP5PO, PRR12, CCDC25, ARID3B, MOB3A, CDK8, REEP3, UQCRFS1, HAVCR2, USF2, PRMT8, DIP2A, GLCE, ING2, OSGEP, KCTD3, MRTFA, ADSS1, ID2, BGLAP, DUSP14, TSPAN14, COL9A3, ANKRD1, MTOR, TRPT1, DIPK1B, IL13RA2, TMPRSS11A, PLEKHF1, ANO4, MEF2B, GRXCR1, PAIP2, UBXN2A, HIPK3, USP13, EFNA4, PDLIM4, PIH1D2, EIF2AK1, MAPK14, PANX2, C4orf51, CNTN3, FAM162A, MBD4, CCDC127, SHLD1, SLC7A4, KCNC3, RIPK2, PIK3R4, CSDE1, TTC19, ACKR4, FGF12, DAO, ADAMTS6, ALKBH1, DMRT1, TMEM40, MTHFR, PHC2, KMT5B, ARSI, MPP4, SIN3B, GGA3, C4orf17, ZDHHC20, TRUB2, GASK1B, RHAG, DOK2, ALS2CL, SH3BGRL3, SLC38A6, ITGB5, TPGS2, PPWD1, TAFA3, TP53TG5, TRANK1, MAP7D1, FBH1, RPS6KA5, RANBP6, SYT14, TRIM36, ZNF383, ACTR10, GOLGA3, PRR15, USP20, BNC2, LMLN, EPB41L3, MAGEF1, MRPS10, PARD3, PPOX, CDK15, HCRT, CCT8L2, MT3, POMT2, PTP4A1, MTA3, NRBF2, BCAS3, TRIM15, CWF19L1, NDN, RRAS, PTPRB, RIOX2, GPM6A, HELT, BTRC, NDFIP2, CCDC142, MRPL52, SAMTOR, FGD1, CERS6, PSMA1, MMADHC, HTR2A, EXOC5, ATG9B, POLR1G, UBAP2, HSPA9, METTL18, SLC26A1, PCSK1, PPA1, B9D2, PHF14, ABCC2, APPBP2, DNAI4, CBR4, IGFBP7, ASF1A, RCAN2, OGFOD2, FBXO32, COPS8, PDE4DIP, MTHFD2, MNT, AREL1, CERS3, PRPS2, HERC2, PARM1, MOK, ADAM10, C1RL, ATF6, LHFPL6, ZFPM2, SCNN1B, ABCD4, ALOX5AP, RHOA, GADD45B, MMACHC, CD3E, NDUFS5, ABCA4, ARHGEF3, OVCH1, CYP7A1, SGMS2, ZNF654, NACC1, ADGRB2, UNC93A, PDCD1LG2, FAM193A, CTBP2, CHTF18, ESM1, AK5, SPSB4, ZCCHC17, BCORL1, ARIH2, SPOP, TMEM94, PKD1, TATDN1, PWWP3B, MTRFR, BANP, SERINC3, MTERF1, TEAD3, MRM2, CDC26, MRAS, TMEM120B, EXOSC2, ATP7A, PSMA6, POGLUT3, DLG2, DOP1B, CAPSL, TBC1D12, DNAH6, LTA, UPF3A, CPT1B, SMARCC1, PLSCR3, EIF5B, DCPH1, EPHB1, SNTB2, FIGN, STAG3, MOSMO, KLHL11, PRKG2, MED16, RND1, ZPBP, ATR, SLCO5A1, CACNA1D, CCDC181, SLC25A11, GABARAPL1, SLC8A2, TSSK2, ADAM9, TOB1, GORASP1, PIGA, GPR35, PCMTD1, KCNAB3, COG5, POU2F2, ZNF879, NBEAL2, TMEM126A, MTFMT, ALG14, KIF1C, STIM2, PELI1, DNAJC18, C9orf78, ASB15, TSPAN12, F2R, TNFSF15, NUDT13, CAMKMT, PIKFYVE, RAD1, CIAO2B, SYTL5, HECTD1, BCAR1, PYCARD, PLCG1, TMPRSS9, BCAT1, TTC36, EHD4, MLLT3, PI4KB, STX1B, KPNA1, DENR, COMTD1, APC2, AKAP19, NPHS2, BCAM, HYPK, PLEKHG4, BAP1, BROX, LPP, CPNE2, CD99L2, CWC22, HNRNPH2, SPON1, ADSL, SELENOW, ADRA1B, PPP1R15B, CFAP45, KLK11, PHOX2A, TUSC1, APLP2, IDE, NECTIN1, ADD1, OASL, ZCCHC2, LCA5, CCDC167, LRMDA, DRC12, RARA, API5, RASA2, SMIM17, HEPHL1, CREBRF, AUTS2, GFPT2, IGSF8, LAMA3, TCP11L2, RPF1, MSRB2, TRMT1L, MTA1, TMTC2, STAT5A, SLC22A17, NCOA2, EML2, ATE1, YPEL5, KCNJ4, TTLL1, SLC26A6, GNAI1, NR3C2, COL5A2, SLC30A6, HECA, UBL5, EXOSC7, ACTR5, LRRC42, LLPH, CRISPLD1, SLC17A2, MTF1, METTL25, IRX6, RALB, MASTL, MT-CO3, WSB1, DNAJC12, CCDC102A, CD69, YTHDC1, C11orf65, ZNF76, WEE1, SMTN, OXA1L, REV3L, SPHKAP, PCYOX1, ENOX2, SCEL, TRPS1, BLOC1S2, WDSUB1, NOL9, KDM8, TDG, SMYD3, CD200R1, GLUD1, HIPK1, FBXO4, MRPL28, RMI2, PRKX, ARL6IP6, AHCTF1, ASNSD1, ATG12, TMPRSS3, THEM6, TERF2IP, F3, GEMIN8, ZBTB32, LDHA, HEATR5B, LRP4, SNRPC, TPRN, OPHN1, HMCN1, CPVL, ALS2, NFE2L2, RP2, CAPN10, SLAIN2, CPLX3, ANKRD46, SDR16C5, CEP164, SPOPL, AGA, PKNOX2, COG2, CACHD1, ELL2, ACTRT3, SGPP1, GATA6, DESI1, SLC26A2, OR6N2, HCK, NTN5, CSN3, FAM114A1, CDHR2, PWWP2A, UROC1, EFCAB5, PROKR1, SGTB, SOX5, AK3, TRMT10C, PLXDC2, AK8, RIPOR1, GLI1, TIE1, SPCS1, CCDC91, SMO, IVL, CWC15, PYROXD1, C1orf232, POP4, TDRD1, TENT5C, GLB1L, DCHS2, RNASE1, MGP, PRELID3A, AGBL2, NME9, CASQ2, EFL1, ATP6V0A2, USP27X, NOPCHAP1, RAB28, STARD7, ALYREF, MBTPS1, TRIB1, INAVA, ZNF629, CDR2, GPC3, PLEKHA6, UNC5C, CHSY3, TMCC1, PLEKHM3, ARVCF, DERL2, GLB1L2, METTL23, CALCOCO2, SEC11C, F8, KCND1, NBN, LASP1, PHF13, IFT140, TNFSF4, CAPN3, PACRGL, EDC3, CLASRP, HBP1, POLDIP3, SPIN1, RYBP, CHD8, ARPC3, NXNL2, SLC49A4, FAM227A, NMD3, TAFAZZIN, GNL3L, KLC1, MINPP1, NUDT14, CA10, UFC1, GREB1L, STXBP2, RMND5A, GAPT, B4GALT3, ACADS, ADAMTS7, ZBTB41, ADAMTS1, PPP2R3C, ZNF354B, TUBA8, TRAF4, ZC3H7B, KCTD18, TCIRG1, MTCP1, NOTCH1, AKT1, PRELID2, FBXO6, BRWD1, ENTREP2, RSPO3, OTOP3, REM1, CCDC8, AP1S1, SPATA20, TSC1, C2orf66, GLE1, EFHC2, FANCE, WDR5, HAMP, KDELR2, TNNC2, STAM, EPHA1, NR1D1, CSNK1G1, NTMT2, PRR16, PLEKHG3, ANKRD34A, PPFIA4, TSC22D2, SLC9B1, NR1H3, AGAP3, PIP5KL1, KYAT3, GPR137, PPP1R26, PPM1N, DRC1, TNPO3, CDC40, NCF2, UBE2B, DRGX, FERRY3, SURF2, WDR26, CHST12, SUMF2, CDKN3, HR, EDRF1, MIPOL1, IMPDH1, TXNL4B, HDGFL2, SAYSD1, ALAS2, PRDX5, RAB5IF, OSBPL3, PSMC6, FOSB, EML3, TDRD10, IGSF1, CD151, IYD, NFIC, FAAH, NSA2, CLEC11A, ANKRD53, SIRPB2, CREBBP, NT5C3A, TMEM64, SETD9, KCNK10, COL18A1, ATOSA, LGALS3, CBX6, NIT2, DRC4, CNTROB, NKAIN4, VEGFA, CCNT2, WWOX, GPR52, MT-CO1, SCARF1, MS4A15, PRRC1, PCMTD2, VIPR2, NDUFA1, GRK1, GAL3ST1, GPC2, H2BC11, MRPL20, CIITA, CCDC122, PTBP3, LHFPL3, RNF224, OCIAD2, SORBS2, FYB2, IRX2, RNASE4, GPSM3, EBF3, CLDN1, CXCR4, AMH, KDM3A, TRIM32, DDR1, ZNF398, RAB20, CCL3L1, SCNN1G, GRHL2, TRIM26, HCCS, LGALS3BP, GRHL1, SPAG4, CASQ1, RRBP1, PRDM4, PNPLA8, SLC3A1, SLC25A27, POLR3C, GSTO1, DBNDD2, HPS1, SRSF2, FABP1, ELMO3, RNF103, RNF14, SELENOM, SLC5A7, EML6, MMAB, DCLRE1C, SETD1A, STC1, DDX20, UBE3C, TBC1D23, SRPRB, NOD2, ANKRD27, TINAGL1, OGT, USP28, SURF6, MCRIP2, CNOT11, COA7, PEF1, FOXK1, ERO1B, DUSP9, CCDC24, RNF6, IL23R, CUL4B, MYRFL, TIMMDC1, ERI2, WDR53, ACADL, MAPK8, KAT8, CHODL, RAB10, LARS1, SENP2, RPAP1, PCDHB7, MTCH2, CDKL3, PAXIP1, RASGEF1C, SLPI, STK16, SLC25A43, CORO1C, FBXO28, BAIAP2L1, HOXB4, SEZ6L2, IL5, RIMOC1, ZNF423, LEMD2, TXNL1, VDAC3, SCAF1, KRT35, CEPT1, FAM193B, SLC7A2, SPRING1, KCNU1, LARGE1, DDX55, SUMO1, IDUA, MESP1, CD8B, IZUMO2, MRTFB, BAZ1B, LRP3, GPATCH2, DYNC1I1, NT5C3B, CAMTA2, SNRPG, RRAGA, CSRNP2, ACVR1C, CSF1R, ZNF713, NRIP1, CACNB2, GPD2, STRADA, NDRG1, CCDC82, TSC2, FMOD, AACS, FAM185A, KBTBD12, ASRGL1, LIPG, APMAP, ZFAND2A, NFKB1, SSR1, LRRC8B, MRPL24, DCPS, TEX101, PGBD1, NDST1, COG1, ANAPC16, ZNF438, NAF1, SCARF2, TES, ALG5, CSRP3, DUSP22, NR0B2, SPAM1, SATB1, CUEDC1, USP38, GSPT1, LRRC25, RNF149, EAPP, NUB1, GRK2, ZNF609, CFAP100, PLIN4, LZTS3, CEP170, TRIP12, TRAPPC14, TMEM53, PEG3
Column: Table12.XLSX-Module_Blue-Gene_name
Caption: Click here for additional data file

Paper: PMC10282778 (part 1 of 2)
